Paper: PMC4276922
Gene lists read by software from the paper's tables and supplementary files (Rummagene). Names were converted to human gene symbols, whatever the organism studied; row order is not kept.

Column: genes-05-00982-s001.xlsx-Sheet1-Gene
Caption: be required for mRNA nuclear export in a variety of systems, totaling 60 genes (**Table S1**)  Click here for additional data file
Genes (50): AQR, CBX4, CCNB1IP1, CHTOP, CPSF6, CRNKL1, CTIF, DDX25, DDX39A, DDX39B, DDX3X, EGR2, EIF4A3, FYTTD1, GLE1, IP6K2, ISY1, IWS1, MCM3AP, NCBP1, NSMCE2, NXF1, NXF2, PABPN1, PCF11, PHAX, PIAS1, PIAS2, PIAS3, PIAS4, POLDIP3, RAE1, RNPS1, SRSF1, SRSF2, SRSF3, SRSF7, SUPT6H, THOC1, THOC2, TRAF7, TRIM28, U2AF2, UBE2I, UPF1, XAB2, ZC3H11A, ZC3H3, ZMIZ1, ZMIZ2
